Paper: PMC12325227
Gene lists read by software from the paper's tables and supplementary files (Rummagene). Names were converted to human gene symbols, whatever the organism studied; row order is not kept.

Column: fcell-13-1606716.nxml-TABLE_1-Target_protein
Genes (7): CD63 MMP3 HSPA1A CD9 HK2 MMP1 TIMP1

Column: fcell-13-1606716.nxml-TABLE_2-Gene
Genes (16): PFKM MMP3 COX5A MMP1 MMP13 SLC2A1 PKM UCP3 HK2 SOD2 TIMP2 NDUFS1 LDHA TIMP1 PDK1 MMP2

Column: fcell-13-1606716.nxml-TABLE_7-Gene
Genes (35): PGAM1 ALDOA H6PD GSTP1 ALDH5A1 ENPP3 ADH4 GAPDH ALDOB MDH2 PGK1 PKM PRDX6 PNP CPS1 TALDO1 ENO1 ANPEP GPI HIBCH MTR NME2 GLUL MIF TKT ALDH3A1 TPI1 GOT2 MDH1 CANT1 G6PD GAPDHS PGD GOT1 LDHA
